Paper: PMC9571152
Source: Rummagene, which extracts columns of genes from supplementary tables. Genes are given as human symbols even where the study used another organism, and not in the table's order.

Column: molecules-27-06608.nxml--Target
Caption: PTEN inhibits miRNA-21 and reduces the resistance of breast cancer cells to doxorubicin [69]. **Table 1**  List of some miRNAs that regulate cancer chemoresistanceMDR1PTENMAPK1P-gpMDR1/MRP1PHIPP2SIRT1, Bcl-2XIAPUBE2V2NOTCH1SMARCC1
Genes (6): MAPK1 NOTCH1 PTEN SMARCC1 UBE2V2 XIAP
